Paper: PMC11224352
Gene lists read by software from the paper's tables and supplementary files (Rummagene). Names were converted to human gene symbols, whatever the organism studied; row order is not kept.

Column: 41598_2024_66326_MOESM1_ESM.pdf-0-Gene_panel
Genes (43): EDNRB, SLC45A2, SACS, SLC38A8, SNAI2, BLOC1S3, HPS1, GPR143, HPS5, CACNA1F, AP3B1, BLOC1S5, LRMDA, BLOC1S6, SETX, HPS3, CACNA1A, RAB27A, PAX3, MITF, EDN3, LYST, OCA2, TYRP1, SOX10, FRMD7, PAX6, MYO5A, HPS6, AP3D1, HPS4, AHR, BLM, MLPH, CASK, DTNBP1, KIT, TULP1, TYR, SLC24A5, KITLG, GNAI3, MANBA
